Source: Rummagene, which extracts columns of genes from supplementary tables. Genes are given as human symbols even where the study used another organism, and not in the table's order.

Genes (175): ABCC1 AGT AKR1A1 AKR7A2 AKR7A3 ALB ALDH3B1 AOX1 APOA4 APOD APOE APP AQP1 ARG1 ARG2 ARNT BAK1 BCL2 BCL2L1 BIRC3 CAMK2G CASP3 CASP6 CAT CCL5 CDK1 CDK2 CDKN1A CHRNA4 CHUK CLU COL1A1 CP CYBA CYBB DIABLO EGFR EP300 ERCC1 ERCC2 ERCC3 ERCC6 ERCC8 F2 FMO2 FOS FOSL1 FOXO1 GCLC GCLM GLRX GLRX2 GLS2 GNAO1 GPX1 GPX2 GPX3 GPX4 GPX5 GPX6 GPX7 GPX8 GRB2 GSR GSTK1 GSTM2 GSTM3 GSTM4 GSTM5 GSTO1 GSTO2 GSTT2 GSTT2B GSTZ1 HIF1A HMOX1 HMOX2 HNF1A HP HSPA1A HSPA1B HSPA1L IL18 IL19 IL1A IL1B IL1R1 IL6 INSR JAK2 JUN KEAP1 LCK LRRK2 MAP2K1 MAP3K5 MAPK14 MBL2 MGMT MGST1 MGST2 MGST3 MMP9 MPO MT-CO1 MT-ND5 NCF1 NCF2 NDUFA12 NDUFA13 NDUFA6 NDUFB4 NDUFS1 NDUFS2 NDUFS3 NDUFS4 NDUFS8 NFE2L2 NFKB1 NOS1 NOS2 NOS3 NOX1 NOX3 NOX4 NQO1 NQO2 PARK7 PDGFRB PLA2G4A PLA2R1 PLCB1 PLCG1 PLD2 POR PPARGC1A PPP2CB PRDX1 PRDX3 PRDX5 PRDX6 PRKAA1 PRKCA PRKCD PRKD1 PRKN PRODH PSEN1 PTGS2 PTK2B PXN RAC1 RAC2 RELA RHOB RIPK1 SERPINE1 SHC1 SLC23A2 SNCA SOD1 SOD2 SOD3 STAT1 TGFBR2 TLR4 TP53 TXN TXN2 TXNDC2 TXNRD1 TXNRD2 UCP2 XDH XPA
Column: 1476-069X-12-56-S2.docx-0-Symbol
Caption: Based on our own expertise, we selected the canonical pathways identified at step **2**  Additional file 2: Table S1List of the 182 genes selected using the pathway-based filtering strategy. Table S2. List of the 28 pathways and the relevant genes selected using the pathway-based filtering strategy  Click here for file

Paper: PMC3708788
